Gene lists read by software from the paper's tables and supplementary files (Rummagene). Names were converted to human gene symbols, whatever the organism studied; row order is not kept.

Genes (29): AKT3, ARFGEF1, BRAF, CCNG1, CLDN1, E2F8, FOXA1, HMGA2, HMGB1, ICAM1, LRP6, MAL2, MAP4K3, MTDH, PDPK1, PIK3CD, PRKACB, PSMD10, RAB11A, RPS6KB1, SIRT1, SNAI1, SOS1, SOX11, SPAG9, STON2, VCAN, YAP1, ZEB1
Column: main.nxml--Targets_Regulators
Caption: miRNA was associated with up-regulation of survivin, through which miR-203 modulates Bcl-2 expression [39]. **Table 2**  Tumor suppressor miRNAs in thyroid cancerRICTOR, SMAD2/3 and HNRNPFSPHK1, Bmi-1, EGFR and E2 F3HMGB1MAL2PSMD10MET, XISTMAP4K3ICAM-1STON2PDPK1ZEB1Gsk-3β and β-cateninLRP6SPAG9BRAFYAP1E-cadherin,VimentinFBN1, CRKL, PTEN and TPM3SphK2PIK3CDFOXA1SIRT1AKT3–SNAI1RAB11AE2F8SOX11VCANCLDN1RPS6KB1AEG-1PRKACBSurvivinHMGA2SOS1ARFGEF1Foxp3CCNG1

Paper: PMC7327754
